Source: Rummagene, which extracts columns of genes from supplementary tables. Genes are given as human symbols even where the study used another organism, and not in the table's order.

Genes (10): BTG1, CDKN1B, ETV6, IKZF1, MAPK1, MTA1, TBL1XR1, TCF3, TRIM13, VPREB1
Column: pone.0148972.s001.docx-2-Candidate_target_gene_s
Caption: and statistical analyses are described in greater detail in the Supplementary Patients and Methods (**S1 File**)  Supplementary Patients and Methods.Patient characteristics, clinical status, cytogenetics, and aCGH analysis of the studied patients (Table A). Pairwise comparisons of CNAs according to immunophenotypic, age and cytogenetic subgroups of ALL patients (Table B). Regions of significant recurrent amplification and deletion in the whole cohort of children with ALL (n = 142) (q<0.05) (Table C). Regions of significant recurrent amplification and deletion in the whole cohort of adults with ALL (n = 123) (q<0.05 (Table D). Regions of significant recurrent amplification and deletion in the whole cohort of children with B-ALL (n = 115) (q<0.05) (Table E). Regions of significant recurrent amplification and deletion in the whole cohort of adults with B-ALL (n = 100) (q<0.05) (Table F). Regions of significant recurrent amplification and deletion in the whole cohort of children with T-ALL (n = 27) (q<0.05) (Table G). Regions of significant recurrent amplification and deletion in the whole cohort of adults with T-ALL (n = 23) (q<0.05) (Table H). CNAs associated with shorter OS in the groups of child patients with ALL (Table I). CNAs associated with shorter OS in the groups of adult patients with ALL (Table J). CNAs associated with shorter EFS in children with B-ALL (Table K). CNAs associated with shorter OS in children with T-ALL (Table L). CNAs associated with shorter OS and EFS in adults with B-ALL (Table M).(DOCX)  Click here for additional data file

Genes (10): BTG1, DAP3, EBF1, IKZF1, MAPK1, MTA1, RB1, TBL1XR1, TCF3, VPREB1
Column: pone.0148972.s001.docx-3-Candidate_target_gene_s

Genes (9): BTG1, ETV6, IKZF1, KMT2A, MTA1, RPL10, SETD2, TBL1XR1, VPREB1
Column: pone.0148972.s001.docx-4-Candidate_target_gene_s

Genes (8): BTG1, CREBBP, EBF1, IKZF1, MTA1, MUC4, RB1, VPREB1
Column: pone.0148972.s001.docx-5-Candidate_target_gene_s

Paper: PMC4752220
